Paper: PMC4104766
Gene lists read by software from the paper's tables and supplementary files (Rummagene). Names were converted to human gene symbols, whatever the organism studied; row order is not kept.

Column: v1.xml-Table_3-Gene
Genes (13): IL6R, GCKR, HNF4A, BAZ1B, TOMM40, HNF1A, NLRP3, LEPR, BMAL1, IL1RN, CD36, RPS6KB1, CRP

Column: v1.xml-Table_4-Gene
Genes (6): IL6R, APOC1, HNF1A, CRP, LEPR, GCKR
